Source: Rummagene, which extracts columns of genes from supplementary tables. Genes are given as human symbols even where the study used another organism, and not in the table's order.

Genes (19): AIF1 C4B CD163 CD40 CD68 CLEC7A CSF1R CTSD EMP1 ENTPD1 GAPDH GFAP GPNMB MAP2 MERTK PECAM1 PTPRC S100B TMEM119
Column: 40478_2025_Article_2163.nxml-Table_2-Protein_assay_panel

Paper: PMC12664174
